Paper: PMC9825799
Gene lists read by software from the paper's tables and supplementary files (Rummagene). Names were converted to human gene symbols, whatever the organism studied; row order is not kept.

Column: 41598_2022_27348_MOESM2_ESM.xlsx-Sheet1-Gene
Caption: PEPMatch is a homology-based algorithm developed by Daniel Marrama**1**  Supplementary Table 1
Genes (71): ABCA5 ACAD10 AHNAK ALYREF ANXA1 ANXA11 ARHGAP9 ATP1A1 BCL2L14 BCLAF1 CD99 CDS1 CNTN1 CPAP CXCR1 DCLK1 EML6 EPHX1 FA2H FASN FCGBP FLT3LG GPCPD1 GSN HDAC7 HINT3 ITGAD KANK3 KRT18 KRT6A LMO4 MAG MBD2 MBNL2 MYH9 NDUFS7 NEFL NFIX NOMO3 NUBP2 NUCKS1 PALM2AKAP2 PIGT PITPNM1 PLP1 PLRG1 PPP2R3A PSAT1 RPL10 SALL1 SASH1 SDS SEC23B SHANK3 SIAH1 SIRT2 SLC25A32 SMU1 SND1 SPNS3 SPTAN1 SPTBN1 ST13 STMN1 TALDO1 THNSL2 TJP1 TMSB10 TRRAP UNC13D VWF
